Paper: PMC3848305
Gene lists read by software from the paper's tables and supplementary files (Rummagene). Names were converted to human gene symbols, whatever the organism studied; row order is not kept.

Column: MI2013-186041.nxml--miR-516-5p
Caption: (b)ACVR2BAHSA2ATRNBCAP29CCR2CD109CD1ACD2CD24CD300LBCD302CD46CD93CFLARDNAJC21DNAJC25FASFLT1HSF5HSP90AA1IGF1RIGFBP1IL10RAIL17REIL6STIL9RIRAK1IRAK3LILRA2LILRB5MMD2MTDHPAPPAPDCD6IPPPARASOCS2TLR2TLR7TNFRSF19TNFSF15TOXTRAF6VSIG4
Genes (10): CCR2 CD109 CD1A DNAJC25 FLT1 IL17RE IRAK1 LILRB5 PDCD6IP SOCS2

Column: MI2013-186041.nxml--miR-517
Genes (7): FAS IL6ST IL9R IRAK3 LILRA2 MTDH PAPPA

Column: MI2013-186041.nxml--miR-526a
Genes (11): BCAP29 CD24 CD302 CFLAR DNAJC21 HSP90AA1 IGFBP1 TLR2 TNFRSF19 TNFSF15 TRAF6

Column: MI2013-186041.nxml--miR-520a
Genes (13): ACVR2B ATRN CD2 CD300LB CD46 CD93 HSF5 IGF1R IL10RA MMD2 PPARA TLR7 VSIG4

Column: MI2013-186041.nxml--Gene_official_symbol
Genes (42): ACVR2B ATRN BCAP29 CCR2 CD109 CD1A CD2 CD24 CD300LB CD302 CD46 CD93 CFLAR DNAJC21 DNAJC25 FAS FLT1 HSF5 HSP90AA1 IGF1R IGFBP1 IL10RA IL17RE IL6ST IL9R IRAK1 IRAK3 LILRA2 LILRB5 MMD2 MTDH PAPPA PDCD6IP PPARA SOCS2 TLR2 TLR7 TNFRSF19 TNFSF15 TOX TRAF6 VSIG4
